Paper: PMC9740356
Gene lists read by software from the paper's tables and supplementary files (Rummagene). Names were converted to human gene symbols, whatever the organism studied; row order is not kept.

Column: aging-14-204407-s002.pdf-0-Gene; aging-14-204407.pdf-18-Gene
Caption: levels of interested genes with SYBR Master Mixture (Takara, Shanghai, China) and specific primers (**Supplementary Table 1**)
Genes (6): ATF2, CPSF6, GAPDH, IRS1, JUN, MDM2

Column: aging-14-204407-s003.docx-0-Supplementary_Table_2_Identified_differentially_expressed_genes_1
Caption: shCPSF6. We identified a total of 1,268 DEGs with 456 up-regulations and 812 down-regulations (**Supplementary Table 2**)
Genes (1244): AASDHPPT, ABCA1, ABCA12, ABCC2, ABCD3, ABHD13, ABHD2, ABHD5, ABI2, ABL2, ACAP2, ACER3, ACSL3, ACSL4, ACTR10, ACTR8, ACVR2A, ADAM10, ADGRG6, ADH5, ADIPOR2, AEBP2, AFAP1, AFF4, AGGF1, AGO2, AGO3, AGO4, AGPAT5, AGPS, AHCTF1, AHI1, AHR, AIFM2, AIMP1, AKT3, ALDH5A1, ALDH7A1, ALG2, ALG5, ALG9, ALX1, AMN1, ANGEL2, ANKEF1, ANKHD1, ANKLE2, ANKRD13C, ANKRD26, ANKRD28, ANKRD42, ANKRD50, ANP32A, AP1G1, AP1S2, AP2B1, AP4E1, APBB2, APH1B, APOOL, APPBP2, APPL1, AQR, ARF6, ARFGEF2, ARHGAP11A, ARHGAP29, ARHGAP35, ARHGAP42, ARHGAP5, ARHGEF12, ARHGEF9, ARK2N, ARL1, ARL14EP, ARL2BP, ARL4A, ARL4C, ARL5A, ARL6, ARLN, ARMC1, ARMC10, ARMC8, ARMCX3, ARNT, ARPC1A, ARPC5L, ARSK, ASF1A, ASPH, ATAD2, ATAD2B, ATF2, ATF7IP, ATG5, ATL3, ATP1B3, ATP2B1, ATP2C1, ATP5MC3, ATP5MG, ATP6V1C1, ATP9A, AVL9, AZI2, AZIN1, B3GLCT, B3GNT5, B4GALT5, BAG4, BBX, BCAT1, BCL2L11, BCLAF1, BIVM, BLTP3A, BMAL2, BMPR1B, BORCS7, BPNT2, BRAF, BRI3BP, BRMS1L, BRWD1, BTBD3, BTF3L4, BTRC, BUB3, C11orf58, C19orf12, C1orf115, C21orf91, C5orf24, C6orf47, C6orf89, C9orf40, CA8, CAB39L, CADM1, CALM1, CALM2, CALML4, CAMK2N1, CAMSAP1, CAMSAP2, CAND1, CAPRIN1, CASK, CASP6, CAST, CAV2, CBLB, CBLL1, CBR4, CBX5, CCDC186, CCDC198, CCDC50, CCDC85A, CCDC93, CCNG1, CCNY, CCSAP, CCSER2, CCT5, CD109, CD302, CD46, CD47, CD59, CDC23, CDC25A, CDC27, CDC37L1, CDC42BPA, CDC50A, CDCA4, CDK12, CDK17, CDS2, CEBPG, CEP350, CEP41, CEP43, CEP97, CERS6, CFL2, CGGBP1, CGRRF1, CHCHD7, CHD2, CHD9, CHEK1, CHIC1, CHML, CHMP1B, CHMP7, CHORDC1, CHST11, CHTOP, CIAO1, CIP2A, CLCN3, CLCN5, CLDN1, CLDN4, CLIP4, CLK4, CLN8, CLOCK, CNEP1R1, CNOT6, CNTN1, CNTNAP3, COL4A1, COPA, COPS2, COX15, COX20, COX7A2, CPD, CPEB2, CPNE3, CPSF6, CREB1, CREBBP, CREBZF, CRISPLD2, CRNKL1, CSNK2A2, CSTF2T, CTBP2, CTDSP2, CTPS2, CTSC, CUL3, CUL5, CYB5B, CYCS, CYLD, CYP27C1, DAPK1, DCAF10, DCDC2, DCP2, DCUN1D1, DCUN1D3, DCUN1D4, DDX3Y, DDX46, DDX5, DDX6, DEPDC1, DERL1, DGKE, DGKH, DHFR, DICER1, DIP2B, DIRAS3, DLD, DMAC1, DMXL1, DNAJA1, DNAJC10, DNAJC16, DNAJC19, DNAJC21, DNAJC3, DNAJC5, DNAL1, DOCK4, DORIP1, DPH3, DPY19L1, DPY19L2, DPY19L4, DR1, DSC2, DSC3, DTD2, DTL, DTWD2, DUT, DYRK2, EAF1, EDEM1, EEA1, EEF1A1, EEF1AKMT2, EEF2K, EEPD1, EFEMP1, EGFR, EGLN1, EHD3, EHF, EIF1AX, EIF2S2, EIF4E, EIF5A2, ELF3, ELL2, ELMOD2, ELOA, ELOC, ELOVL6, EMC1, EML1, EML4, EMSY, ENTPD4, ENY2, EP400, EPS15, ERLIN2, ERO1A, ERP44, ESYT2, ETF1, ETNK1, ETS1, EXOC5, EXOC8, EXTL3, EYA4, FAM117B, FAM151B, FAM177A1, FAM20B, FAM228B, FAM3C, FAM8A1, FAM91A1, FAR1, FASTKD2, FBXO3, FBXO45, FBXW2, FECH, FEM1B, FEM1C, FGA, FGD4, FGF12, FGF2, FGFR1OP2, FHIP2A, FIP1L1, FITM2, FKTN, FLRT2, FLVCR1, FMR1, FNDC3A, FOSL2, FOXD1, FOXK2, FOXO1, FOXP1, FRK, FRS2, FYRD1, FZD5, G2E3, G3BP2, GABPB2, GABRB3, GALNT2, GART, GATAD2A, GBP1, GBP2, GCFC2, GCLM, GCOM1, GDA, GDAP2, GET1, GFM1, GFPT1, GFRA1, GHITM, GID8, GJC1, GK5, GLG1, GLS, GMCL1, GMCL2, GMFB, GNAI1, GNAI3, GNAQ, GNG12, GNPNAT1, GOLT1A, GOLT1B, GOPC, GOSR1, GPATCH2, GPBP1, GPCPD1, GPD2, GPR107, GPR180, GPRC5B, GRAMD2B, GRK3, GRPEL2, GRSF1, GSE1, GSK3B, GSPT1, GTF2H3, GTF3C4, GXYLT1, H2AJ, H2AZ2, H2BC5, H3-3B, HACE1, HAUS6, HCFC2, HECW2, HELZ, HERC4, HERPUD2, HEXIM1, HGSNAT, HIGD1A, HINT3, HIPK3, HLCS, HMCES, HMG20A, HMGB1, HMGB3, HNRNPA0, HNRNPA3, HNRNPC, HNRNPD, HNRNPDL, HNRNPH3, HNRNPLL, HNRNPR, HNRNPU, HOOK3, HOXC8, HS2ST1, HSBP1, HSDL1, HSPA13, HSPA14, HSPA4, HSPA4L, HSPA5, HSPE1-MOB4, HUS1, HYCC1, ICE2, IDS, IER3IP1, IFT54, IFT56, IGF1R, IGF2BP1, IGIP, IKBIP, IKBKB, IKZF5, IL11, IL13RA1, IMPDH1, ING3, INPP4B, INSIG1, INTS6, INTS7, IPO5, IPO7, IQSEC1, IREB2, IRF2BP2, IRS1, ISCA1, ITCH, ITGAV, JAZF1, JCAD, JKAMP, JMY, JUN, KANK2, KATNAL1, KATNBL1, KBTBD2, KBTBD6, KCMF1, KCTD10, KCTD15, KCTD7, KDM5A, KDSR, KGD4, KIAA0319, KIAA0586, KIAA0930, KIAA1143, KIAA1549, KIAA1549L, KIF13A, KITLG, KLF3, KLHDC10, KLHL24, KLHL42, KLHL8, KPNA1, KPNA4, KPNA5, KRR1, LAMC1, LAMP2, LAMTOR3, LARP4B, LCN2, LCOR, LCORL, LCP1, LEPR, LEPROTL1, LIFR, LIMCH1, LMAN1, LMBR1, LMBRD2, LNPEP, LNPK, LOC102724200, LONRF3, LPGAT1, LPP, LRP6, LRPPRC, LRRC57, LRRC8C, LSM11, LSM5, LTBP2, LURAP1L, LXN, LY75-CD302, LYPLAL1, LZIC, LZTFL1, MACIR, MACO1, MAF, MAGOHB, MAN1A2, MAP4K4, MAP9, MAPK1, MAPK9, MAPKAP1, MAPRE2, MARCHF5, MARCHF6, MARCKS, MBOAT2, MBTPS2, MCM10, MCM6, MCMBP, MCOLN3, MCUB, MDM2, MEAK7, MED13, MED14, MED28, MEF2A, MET, METAP2, METTL15, METTL9, MFSD1, MGAT4A, MGLL, MIA3, MIB1, MICAL3, MID2, MIER1, MIMS1, MIPOL1, MKI67, MKLN1, MLLT3, MMUT, MOB1A, MOB1B, MOB4, MON2, MPZL1, MRPL17, MRPL19, MRPL57, MSRB3, MTCH2, MTFR1, MTMR12, MTMR9, MTPAP, MUC13, MYEF2, MYO10, MYO5A, MYO6, MYPN, MZT1, NAA15, NAA25, NAA30, NAB1, NACC2, NADK2, NALCN, NAMPT, NAP1L1, NAPEPLD, NAPG, NASP, NAV1, NBN, NCALD, NCBP1, NCOA3, NDC1, NDFIP1, NDFIP2, NDST1, NDUFC2, NDUFS1, NEBL, NEDD4, NEDD4L, NEDD9, NEK10, NEO1, NF1, NFATC2IP, NFYB, NHLRC2, NHLRC3, NIN, NIPA2, NOL4L, NOM1, NPR3, NR1D2, NR2C2, NR2F2, NR6A1, NRCAM, NRG1, NRP2, NSD2, NT5DC1, NUCKS1, NUDCD1, NUDT21, NUDT4, NUDT4B, NUFIP2, NUP50, NUS1, NUTF2, OGFRL1, OGT, OLR1, OPA1, OPTN, ORC4, ORMDL1, OSBPL3, OSBPL8, OSER1, OSGIN2, OSMR, OTUD4, OTUD6B, PABIR2, PABPC4L, PAFAH1B1, PAFAH1B2, PAFAH2, PAIP1, PALS1, PANK2, PANK3, PANX1, PAPOLA, PAQR5, PARD3, PCDHA1, PCDHA10, PCDHA11, PCDHA12, PCDHA13, PCDHA2, PCDHA3, PCDHA4, PCDHA5, PCDHA6, PCDHA7, PCDHA8, PCDHA9, PCDHAC1, PCDHAC2, PCGF3, PCGF5, PCLAF, PCMTD1, PCNX1, PDCD6IP, PDE10A, PDE4D, PDK3, PDS5A, PEX13, PFKFB2, PFKFB4, PFN2, PGM2, PGM2L1, PGM3, PGRMC2, PHC3, PHF20L1, PHF6, PHKA1, PHKB, PHLDA1, PHLDB2, PHLPP2, PIGK, PIGX, PIP4K2B, PIP4P2, PLA2G12A, PLAA, PLEKHA8, PLEKHB2, PLRG1, PLSCR1, PMEPA1, PNISR, PNN, PNPLA4, PNPT1, PODXL, POLE3, POLR1B, POLR1D, POLR2M, PPAT, PPIA, PPM1A, PPP1CB, PPP1R15B, PPP2CA, PPP2R1B, PPP2R5E, PPP4R2, PPP6C, PPTC7, PRDM1, PRELID2, PRELID3B, PREPL, PRKAA1, PRKAA2, PRKAB2, PRKCA, PRKD3, PROSER1, PROSER2, PRPF40A, PRRC1, PRSS23, PSD3, PSMC2, PSMD12, PSME4, PTBP3, PTCD3, PTEN, PTGR3, PTP4A1, PTPN11, PTPN21, PTPN3, PTPRJ, PURA, PURB, PYGO1, QKI, QSER1, RAB11A, RAB18, RAB1A, RAB21, RAB22A, RAB27A, RAB2A, RAB30, RAB3GAP2, RAB4A, RAB8B, RABGEF1, RABIF, RAD1, RALA, RALGAPB, RALGPS2, RAMAC, RAN, RANBP2, RAP2B, RASAL2, RBM12, RBM15, RBM17, RBM18, RBM25, RBM27, RBM28, RBM39, RBM8A, RBMS1, RBMS2, RBMXL1, RBPMS, RC3H1, RCC1, RCCD1, RCHY1, RCOR3, RDX, REEP3, REEP5, RELCH, RETREG2, RFX3, RGS20, RHEB, RHOQ, RIC1, RICTOR, RIF1, RIGI, RIOK2, RIOX2, RIPK2, RIT1, RLIG1, RMDN1, RMND5A, RNF111, RNF138, RNF141, RNF213, RNF38, RNF7, RNGTT, ROCK2, RPAP3, RPF2, RPL15, RPL22, RPL27A, RPL32, RPL37, RPL37A, RPS15A, RPS23, RPS6KA6, RPS6KB1, RPUSD4, RRAGD, RRAS2, RRM2, RRM2B, RRP15, RRP1B, RSBN1, RSL1D1, RSRC2, RUNX1, RUNX2, RWDD4, SAA1, SAA2, SAA2-SAA4, SAMD4A, SAMD8, SANBR, SAP18, SAP30L, SAR1A, SCAF11, SCAI, SCARB2, SCN9A, SCRN1, SCYL2, SDE2, SEC14L1, SEC22A, SEC23B, SEC23IP, SEC24A, SEC62, SEC63, SEH1L, SEL1L, SELENOI, SELENOT, SEMA3E, SENP5, SEPHS1, SEPSECS, SEPTIN8, SERBP1, SERF2, SERPINI1, SETD7, SF3A1, SF3B3, SFT2D2, SGCB, SGCD, SGMS2, SGTB, SH3BP2, SH3GLB1, SH3KBP1, SH3YL1, SHROOM3, SKIL, SLAIN2, SLC12A2, SLC12A6, SLC17A3, SLC22A23, SLC22A3, SLC23A2, SLC25A37, SLC25A51, SLC25A52, SLC30A7, SLC35D1, SLC35G1, SLC39A9, SLC40A1, SLC41A2, SLC5A3, SLC6A15, SLC6A6, SLC7A11, SLC9A7, SLCO3A1, SLF2, SLTM, SMAD2, SMAD5, SMARCAD1, SMC2, SMC5, SMC6, SMIM12, SMIM13, SMURF2, SNAPC1, SNRNP48, SNRPD1, SNX1, SNX13, SNX16, SNX18, SOCS6, SOD2, SOS1, SPAG16, SPAG9, SPART, SPCS3, SPIN3, SPOPL, SPPL3, SPRED1, SPRYD7, SPTBN1, SPTLC2, SPTSSA, SPTY2D1, SREK1IP1, SRI, SRSF1, SRSF10, SRSF11, SRSF3, SRSF6, SRSF7, SRSF8, SS18, SSR3, SSX2IP, STAM2, STARD4, STAT3, STAT5B, STAU2, STC2, STK17A, STK17B, STK38L, STMP1, STRN, STX2, STX7, STXBP1, STXBP5, SUB1, SUCLG1, SUDS3, SUMO1, SUMO3, SUV39H2, SVIP, SWAP70, SYNCRIP, SYNJ2, TAB3, TAPT1, TASOR, TAX1BP1, TBC1D1, TBC1D15, TBK1, TBX18, TCEA2, TDO2, TDRP, TENM3, TENT4B, TERF1, TEX261, TFPI, TGFA, TGFB2, TGFBR1, TGFBR2, THBS1, THOC2, TIA1, TIAL1, TICAM2, TIMP2, TIPRL, TLCD4, TLCD5, TLE4, TLN2, TM2D2, TM4SF20, TM7SF3, TM9SF3, TMA16, TMCC1, TMED10, TMED5, TMED7-TICAM2, TMEM106B, TMEM127, TMEM135, TMEM150C, TMEM164, TMEM170A, TMEM183A, TMEM248, TMEM268, TMEM33, TMEM39A, TMEM45A, TMEM50A, TMEM64, TMEM65, TMEM70, TMEM87A, TMEM87B, TMF1, TMOD2, TMX1, TMX3, TMX4, TNFRSF10B, TNKS, TP53RK, TPD52, TPK1, TPM2, TPR, TRAF3, TRAPPC10, TRAPPC13, TRDMT1, TRERF1, TRIM13, TRIM33, TRIM5, TRIO, TRIP11, TRIQK, TRMT10A, TRMT13, TRMT1L, TSFM, TSLIG2, TSLIG3B, TSPAN6, TTC33, TTC39C, TULP4, TXNDC5, TYW3, TYW5, U2SURP, UACA, UBASH3B, UBE2B, UBE2D1, UBE2D2, UBE2D3, UBE2F, UBE2G1, UBE2I, UBE2J1, UBE2K, UBE2L3, UBE2N, UBE2Q1, UBE2R2, UBE2W, UBIAD1, UBL3, UBQLN1, UBR1, UBR3, UBR5, UBTD2, UFM1, UGGT1, ULK2, UNKL, USP12, USP13, USP14, USP15, USP25, USP30, USP32, USP36, USP38, USP45, USP46, USP47, USP6, USP7, USP9X, UST, UTP23, UTP25, VAMP4, VANGL1, VAPA, VAV2, VCPIP1, VEZF1, VEZT, VKORC1L1, VMA21, VNN1, VPS13D, VPS36, VPS37A, VPS54, VSIR, VTCN1, VTI1B, WBP4, WDHD1, WDR35, WDR36, WDR37, WIPF1, WT1, WWTR1, XIAP, XPNPEP3, XPO4, XPR1, XRN1, YAF2, YAP1, YTHDF3, YY1, ZBED11, ZBED4, ZBTB21, ZBTB44, ZC2HC1A, ZC3H14, ZC3HAV1L, ZDHHC21, ZFHX4, ZFX, ZFY, ZHX3, ZMYM6, ZNF117, ZNF148, ZNF404, ZNF507, ZNF664, ZNF706, ZNF780A, ZRANB1, ZSCAN29, ZYG11B, ZZZ3
